Gene lists read by software from the paper's tables and supplementary files (Rummagene). Names were converted to human gene symbols, whatever the organism studied; row order is not kept.

Genes (27): ACAT1 APEX1 ENPP1 NRP1 RBP1 HIC1 RIF1 APOBEC3G TCTN2 RPL23 EIF4G1 PLIN5 MMP17 GNL2 PATZ1 RPS3A MMP14 RBM11 COPA S100A4 ANXA2 ASXL1 C7 DACT3 TPT1 NCAM1 SCAF8
Column: mmc1.pdf-0-Gene; mmc3.pdf-7-Gene

Paper: PMC10863325
